Gene lists read by software from the paper's tables and supplementary files (Rummagene). Names were converted to human gene symbols, whatever the organism studied; row order is not kept.

Genes (6): CARTPT, CNTN4, PDZRN3, RYR2, SEL1L3, SLC22A3
Column: OMCL2022-5493051.nxml--UCSC_RefGene_Name
Caption: cg03422911, cg08018825, cg10967350, cg14473924, and cg25313204, and the corresponding annotated genes are listed in **Table 1**  The corresponding annotated genes of 6 core CpG sitesCARTPTRYR2SEL1L3CNTN4PDZRN3SLC22A3

Genes (99): ACADL, ACP5, ACTC1, ADAMDEC1, ADGRL3, ANGPTL1, ANPEP, AQP9, ATP6V0D2, ATRNL1, C2, C7, CARTPT, CASQ2, CCR1, CD163, CD180, CD36, CD52, CHI3L1, CNN1, CNTN1, CNTN3, CNTN4, CR1, CXCL10, CYTIP, DCSTAMP, DPP4, EMCN, FABP4, FABP5, FHL5, FIBIN, FREM1, FRK, GRIA1, GRIA2, HMOX1, IBSP, IL1RN, IL31RA, ITGAX, ITLN1, JCHAIN, KMO, KYNU, LGI1, LRRN1, MME, MMP12, MMP7, MMP8, MMP9, MMRN1, MRAP2, MYOCD, MYOM1, NEGR1, NEXN, NLGN1, NPL, NPNT, NPR1, NPR3, NPY1R, PCDH11X, PCDH20, PDE8B, PDZRN3, PLA2G7, PLCB4, PLD5, PLEK, PLIN2, PLN, PRDM1, PRUNE2, RGS1, RPS6KA6, RYR2, SBSPON, SCRG1, SEL1L3, SELE, SEMA3D, SLC22A3, SLC28A3, SLC2A12, TCEAL2, TDO2, THRB, TLCD4, TM4SF18, TM4SF19, TPH1, TTLL7, UNC13C, VAV3
Column: 5493051.f6.docx-0-logFC
Caption: Table S3: detailed 132 DEGs  Click here for additional data file

Paper: PMC9338736
